Paper: PMC6715957
Gene lists read by software from the paper's tables and supplementary files (Rummagene). Names were converted to human gene symbols, whatever the organism studied; row order is not kept.

Column: mmc1.docx-0-Gene_name
Caption: Supplementary tables
Genes (13): CCNA1, CCNB2, CCND1, CCNE1, CCNH, CDC7, CDKN1A, EGR1, EGR3, GAPDH, IL6, MCM2, MDM2
